Paper: PMC12804838
Gene lists read by software from the paper's tables and supplementary files (Rummagene). Names were converted to human gene symbols, whatever the organism studied; row order is not kept.

Column: 41467_2025_Article_67196.nxml-Table_1-UniProt
Genes (12): ADAMTS19, ADAMTSL1, AXIN1, CARM1, CTPS1, RBFOX1, SLC20A1, SLC6A1, TLX3, TWIST1, WNT2, WNT4
